Paper: PMC3751642
Gene lists read by software from the paper's tables and supplementary files (Rummagene). Names were converted to human gene symbols, whatever the organism studied; row order is not kept.

Column: 1471-2164-14-398-S5.xls-CNVgenes1-Unnamed_5
Caption: Resources 6.7, NIAID/NIH at http://david.abcc.ncifcrf.gov[26]. Ensemble gene ids within CNVR were collected (Additional file **5**)  Additional file 5Genes completely or partial overlapping with the CNVRs. For every CNVR the genes are reported with completely or partial including Ensembl gene id with start en end of this gene. In the last column potential gene name is given (according to Ensembl)  Click here for file
Genes (1108): A1CF AADACL2 AAGAB ABCA8 ABCB7 ABCB9 ABHD3 ABTB3 ACAD10 ACMSD ACOT12 ACTBL2 ADCY10 ADCY3 ADGRB1 ADGRD1 ADGRL2 ADI1 ADORA2A ADPRM ADRA1A ADRA1D AFG3L2 AFTPH AGBL1 AGBL4 AGBL5 AGPAT4 AHSA1 AK8 AKAP8 AKAP8L ALDH2 ALDH7A1 ALG3 ALG8 ALG9 ALKBH2 ALKBH5 ALKBH8 ALMS1 ANAPC7 ANKFY1 ANKHD1-EIF4EBP3 ANKLE2 ANKMY1 ANKRD12 ANKRD13A ANKRD13C ANKRD17 ANKRD34A ANKRD42 ANKRD46 ANKS3 ANKS4B ANLN APBA2 APBB3 APOA5 APOBEC2 AQP11 ARAP2 ARFGEF2 ARFIP2 ARHGAP12 ARHGAP44 ARHGEF11 ARHGEF12 ARHGEF18 ARID2 ARMC2 ARPC3 ASAH2 ASH1L ASPHD2 ATAD2 ATCAY ATG12 ATL1 ATMIN ATP10B ATP11B ATP2B4 ATP8A1 ATP8B2 ATRX ATXN2 ATXN7 AURKA AVL9 B4GALT4 BAALC BAG1 BAG4 BBS7 BCAN BCL10 BCL2L15 BCL7A BCLAF3 BCO2 BCR BDH2 BDP1 BEND2 BIVM BOLL BORCS5 BRWD3 BST1 BTG2 BYSL C11orf52 C19orf12 C1orf116 C1orf216 C1orf50 C1orf52 C1orf74 C22orf39 C2CD3 CA12 CA8 CAAP1 CABIN1 CACNA2D3 CACYBP CAD CADPS CADPS2 CAMK4 CAMKK1 CAMSAP1 CAPN5 CASKIN1 CASS4 CASTOR1 CBLB CC2D2A CCDC102A CCDC112 CCDC117 CCDC121 CCDC126 CCDC149 CCDC28A CCDC30 CCDC42 CCDC50 CCDC63 CCDC77 CCDC90B CCDC92 CCNF CCNH CCNT2 CD109 CD55 CDC42BPA CDC42BPB CDC45 CDC5L CDK10 CDK14 CDKAL1 CDO1 CDS1 CDX4 CENATAC CEP120 CEP170B CEP41 CEP68 CEP76 CEP85L CERS4 CES1 CFAP251 CFAP52 CFAP68 CFLAR CGN CHCHD10 CHCHD3 CHCHD6 CHD1L CHFR CHIA CHL1 CHMP1A CHMP5 CHRNA10 CIMAP3 CKAP2L CLASP2 CLBA1 CLDN19 CLDN23 CLEC2B CLK1 CLNS1A CLVS1 CMC2 CMIP CNIH4 CNTN6 COA8 COG6 COL25A1 COL28A1 COMT COPA COPG2 COQ6 COQ9 CPA2 CPNE7 CPOX CPTP CRAMP1 CRB1 CRKL CRYM CSMD1 CSMD2 CSTF1 CTH CTHRC1 CTIF CTSE CTU2 CUX2 CWF19L1 CYB561A3 CYB5D2 CYP27C1 DAB2IP DAO DAP3 DCAF1 DCAF10 DCAKD DCDC2 DCTN4 DDHD1 DDHD2 DDI2 DDIAS DDX18 DDX51 DECR1 DENND11 DENND1B DENND4A DEPDC5 DEPTOR DERL2 DGCR2 DGCR8 DGKB DHDDS DHRS7C DHX37 DIABLO DIO1 DIS3L DIXDC1 DLAT DMXL1 DNAAF19 DNAH1 DNAH10 DNAH3 DNAH7 DNAH8 DNMT3A DOCK1 DOCK3 DOLK DOP1B DPEP1 DPP6 DPY19L1 DPY19L4 DRC7 DSCAM DSCC1 DUSP11 DUSP8 DYDC1 DYNC2I1 DYNLRB2 E2F3 ECE2 ECHDC1 ECHS1 EDRF1 EEF1D EEF1E1 EEIG1 EFCAB12 EFHB EGFLAM EGLN1 EIF2B1 EIF4G1 EIF4G3 ELMOD1 EML6 EMX2 ENTPD5 ENTREP2 EPB41L1 EPC1 EPC2 ERC1 ERF ESCO1 ESCO2 ESS2 EXD3 EXO1 EXOC4 EXOSC3 EXT2 FAM135A FAM13C FAM161B FAM168A FAM193A FAM20A FAM20C FAM221A FAM222A FAM3B FAM43A FANCI FARS2 FBRSL1 FBXL5 FBXO2 FBXO25 FBXO33 FBXO6 FDXACB1 FEM1C FERMT2 FHL2 FICD FKBP8 FMO4 FNDC7 FOCAD FOXI3 FOXP4 FRA10AC1 FREM2 FRMD4B FRMD5 FRMPD1 FRMPD4 FRS3 FRY FRYL FTO FUNDC1 G3BP2 GAB2 GABBR2 GABPB2 GALK1 GALM GALNT9 GAS7 GASK1B GCLC GCNT2 GEMIN6 GFAP GFER GFUS GGPS1 GGT5 GLDN GLIS1 GLMN GLOD5 GMDS GNAL GNAZ GOLGA3 GOLIM4 GOLPH3 GOLPH3L GON4L GP1BB GPATCH8 GPBP1 GPC6 GPCPD1 GPN1 GPN3 GPR155 GPR17 GPR52 GPR75 GPX3 GRAMD2B GRHPR GRK3 GRK7 GRM2 GRM8 GSG1L GSTO1 GSTT1 GTF2A1L GTF2B GTF2H1 GTF2H3 GUCD1 GYS2 HAPLN2 HCN4 HEATR5A HEBP2 HECTD4 HECW2 HELQ HEMGN HENMT1 HERC2 HERPUD1 HEXD HGFAC HHAT HIC2 HIPK1 HORMAD1 HOXD10 HPD HPS4 HSCB HSD11B1 HTR7 HTT HYCC2 IFNLR1 IFT25 IFT74 IFT81 IGSF10 IL17REL IL19 IL22RA1 INPP4B INPP5F INPP5J INTS4 IP6K1 IPO11 IQCH IRF2BPL ISCU ISM2 ITCH ITGB4 ITGB6 ITIH5 ITPR3 ITPRIP JAKMIP3 JAZF1 JMJD1C JPH2 KANK3 KBTBD8 KCNA6 KCNIP1 KCNMB2 KCNS2 KCNT2 KCTD10 KCTD21 KDM2B KDM6A KIAA2013 KIF13A KIF16B KIF18A KIF1B KIFC1 KIRREL1 KLB KLC4 KLF3 KLHDC3 KLHL12 KLHL22 KLHL32 KLHL36 KLHL42 KMO KMT5A KNTC1 KREMEN1 KRT222 KSR2 KXD1 L3MBTL1 LACTB2 LAMA4 LATS1 LDLRAD3 LEMD3 LHPP LHX5 LIAS LIF LIMS2 LIN54 LLGL1 LMF2 LMOD3 LONP1 LONP2 LOX LPXN LRIG1 LRP1B LRP2BP LRP3 LRP6 LRRC10B LRRC15 LRRC38 LRRC42 LRRC43 LRRC56 LRRC75B LRRN4 LSM1 LSM11 LSM5 LUZP2 LYG2 MAK MAN2B2 MANF MAP3K15 MAP3K7 MAPK10 MARK3 MASTL MAT1A MATCAP2 MBD5 MBIP MBTPS2 MCPH1 MCU MDFI MDN1 ME3 MED15 MED23 MEGF10 MEST METTL25B METTL6 MEX3A MFSD6 MICAL1 MIOS MIPOL1 MLXIP MMAB MMP17 MNAT1 MOG MORN3 MPHOSPH9 MR1 MRPL13 MRPL18 MRPL19 MRPL2 MRPL24 MRPL40 MRPS14 MRPS18C MRPS21 MRPS35 MRS2 MSRB3 MSTO1 MTA3 MTCL1 MTG2 MTHFR MTMR12 MTMR3 MTMR6 MTMR7 MTRF1 MTRFR MUC4 MVK MYBPC1 MYLK4 MYO15A MYO18B MYO1B MYO1D MYO1H MYO5C MYO7A MYOZ3 N4BP2 NAPG NARS2 NBEAL1 NCAM2 NCAPH2 NCOR1 NDC1 NDUFA7 NDUFAF4 NDUFAF5 NDUFB3 NDUFS2 NDUFS7 NEK11 NES NFX1 NIF3L1 NIN NKAPD1 NLRC5 NME3 NME5 NME8 NMT1 NMUR2 NOL7 NOP58 NOXO1 NPNT NPTN NRG3 NRXN3 NSF NSMCE1 NT5DC1 NT5E NTAQ1 NTMT2 NTRK1 NUBPL NUDCD3 NUMA1 NUP210L NUP43 NUP88 NUP98 OCEL1 OGDH OGFOD2 OR10A7 OR12D2 OSBP2 OSBPL1A OSBPL5 OSER1 OSGEPL1 OSTC OTOG OTOGL OTUD4 OTUD7B OXGR1 OXR1 P2RX2 P2RX7 P3H1 PANK1 PANK2 PAOX PARD6A PARG PARN PBK PCCA PCF11 PCGF6 PCLO PCNX1 PCYT1B PDE4DIP PDZD7 PEBP1 PENK PEX16 PFDN1 PFKFB2 PGAM5 PGAP1 PGBD5 PGCKA1 PGGT1B PHF12 PHF7 PHGDH PHPT1 PHYHD1 PI4KA PI4KB PIAS4 PIBF1 PIGF PIGN PIGP PIGR PIH1D2 PIK3C2A PIK3C2G PIK3CG PIP5K1A PITPNM2 PITX2 PJA2 PKIB PKIG PKN2 PKP2 PLA2G1B PLA2R1 PLAA PLCL2 PLXDC2 PNLDC1 POGZ POLR1E POLR2C POLR2K POLR3K POP4 PPCS PPFIA1 PPFIA2 PPIC PPIH PPIL4 PPM1F PPTC7 PRAG1 PRCC PRDM12 PRDM6 PRELP PREX2 PRF1 PRICKLE2 PRKN PRMT3 PRORP PRR14L PRR16 PRR9 PRRC2B PSMB4 PSMC5 PSMD11 PSMG2 PSTK PTBP3 PTPN22 PTPRK PUDP PURG PUS1 PUS7L PUSL1 PXDNL PXMP4 PXYLP1 PYCR3 PYROXD1 RAB30 RAB31 RAB36 RABIF RAD54L2 RAD9B RANBP3 RANBP9 RAP1GAP RARS2 RASAL1 RBBP6 RBFOX1 RBM15B RDH10 REEP5 RFLNA RFT1 RFX5 RHD RHEB RIBC2 RIF1 RILPL1 RILPL2 RIN2 RNF121 RNF123 RNF2 RNF208 RNF217 RNPC3 RPA3 RPAIN RPAP2 RPF2 RPGRIP1L RPH3A RPL36 RPL8 RPRML RPS16 RPS25 RPS28 RPS7 RSL24D1 RSPH14 RSRC2 RSU1 RUSC1 SASH1 SATB2 SAV1 SCAF8 SCARA5 SCARB1 SCFD1 SCGB1C1 SCO1 SCUBE1 SDC1 SDSL SEC16A SEC61G SEC63 SEH1L SELENBP1 SEMA3G SEMA5A SEMA6A SERF1A SERGEF SERINC2 SERPINB1 SERPINB10 SETDB1 SEZ6L SF3B4 SFSWAP SFXN1 SFXN3 SGSM1 SH2B3 SH3D19 SH3RF2 SH3RF3 SHANK2 SHC1 SHROOM3 SIK3 SIN3A SIN3B SIPA1L1 SIRT4 SIRT5 SKA2 SLAMF1 SLC13A4 SLC15A4 SLC1A4 SLC1A6 SLC25A1 SLC25A24 SLC25A39 SLC26A2 SLC26A9 SLC2A11 SLC2A12 SLC35D3 SLC37A4 SLC39A11 SLC45A4 SLC4A3 SLC4A9 SLC5A10 SLC8B1 SLC9B2 SLITRK2 SLX9 SMARCAD1 SMARCC1 SMARCD2 SMG1 SMG5 SMPD2 SMPD4 SNCAIP SNRNP35 SNRPB2 SNTG1 SNX24 SNX25 SOCS7 SPACA9 SPAG4 SPX SRA1 SRFBP1 SRSF6 SS18L1 SSBP2 SSH1 SSH2 STAB2 STAMBP STARD13 STIM2 STK10 STK32B STK39 STRIP1 SUSD2 SVOP SYDE2 SYF2 SYN3 SYNE1 SYT11 SYT14 SYT7 TACC1 TACC2 TACR3 TAF2 TAF5 TAFA4 TARS3 TASOR TBC1D1 TBC1D10A TBC1D12 TBC1D31 TBC1D8 TBCE TBL1X TBX2 TBX4 TCTN1 TCTN2 TDRKH TDRP TEX264 TFAP2E TFDP2 THSD1 THSD7B TIAM2 TIGAR TIGD5 TIMM23 TKFC TLE3 TLN1 TMCO4 TMED3 TMEM116 TMEM119 TMEM132B TMEM132C TMEM132D TMEM135 TMEM163 TMEM168 TMEM192 TMEM214 TMEM268 TMEM45B TMEM59L TOMM5 TOMM6 TOMM7 TP53I11 TPCN1 TPCN2 TPK1 TPM2 TPPP TPTE TRA TRABD2A TRAF3IP3 TRAPPC9 TRIM36 TRIM55 TRIM65 TRMT2A TRPC5 TSG101 TSNAX TSPO2 TTBK2 TTC21B TTC28 TTC29 TTC3 TTC8 TTF2 TUB TUBGCP3 TUFT1 TXNRD2 TYW1 UAP1 UBA3 UBA7 UBAP2L UBB UBE2O UBTD2 UEVLD UHMK1 ULK1 UMODL1 UPB1 USH2A USP25 USP34 USP35 USP9X UST UTRN VANGL1 VANGL2 VASH1 VPREB3 VPS13B VPS26C VPS33A VPS37A VPS37B VPS72 VPS9D1 VSIG10 VTI1A VWA5A VWA5B2 VWA8 WDR19 WDR26 WDR27 WDR33 WDR64 WDR72 WIZ WRN WSB2 WSCD2 WTAP XPO1 XPO5 XXYLT1 YDJC YIPF1 YKT6 YPEL1 YRDC ZBTB21 ZBTB5 ZC3H12B ZC4H2 ZCCHC7 ZCCHC8 ZDHHC6 ZFAND2A ZFAND4 ZFC3H1 ZMYND11 ZMYND12 ZNF236 ZNF407 ZNF474 ZNF511 ZNF608 ZNF618 ZNF652 ZNF692 ZNF827 ZNF831 ZNRF3 ZZEF1
